Source: Rummagene, which extracts columns of genes from supplementary tables. Genes are given as human symbols even where the study used another organism, and not in the table's order.

Genes (15): CCDC6 ITGA9 ANXA3 IER3 IFI30 ANXA1 COL4A1 NFKB2 LPP EPM2AIP1 DAB2 BCL2 SERPINB8 IQGAP1 SERPINB2
Column: nihms662688.nxml--a_Poor-prognosis-associated_genes_induced_in_wild-type_mouse_stellate_cells
Caption: NFKB2, IER3, IFI30, and BCL2 contributed to the enrichment within the poor prognosis signature (**Table 1**)  Induction of 186-gene human prognostic gene signature in primary stellate cells from wild-type and β-Pdgfr knockout miceHuman gene symbolDAB2LPPANXA1NFKB2EPM2AIP1SERPINB2ITGA9IQGAP1IER3CCDC6COL4A1IFI30ANXA3BCL2SERPINB8

Paper: PMC4475471
